Paper: PMC9295258
Gene lists read by software from the paper's tables and supplementary files (Rummagene). Names were converted to human gene symbols, whatever the organism studied; row order is not kept.

Column: 13075_2022_2860_MOESM1_ESM.docx-0-RNA
Caption: Peripheral blood collected in the ethylene diamine tetraacetic acid (EDTA) tubes was **1**  Additional file 1: Table S1. The Primer used in RT-PCR analysis. Table S2. Top 10 up- and down-regulated mRNAs of pSS neutrophils in this study. Table S3. Statistics and comparison of the FPKM between pSS patients (n=7) and matched healthy controls (n=6). Figure S1. Process of obtaining the PBMCs and neutrophils from pSS patients and matched healthy controls (Created with BioRender.com). Figure S2. RT-qPCR results for type I related mRNAs in pSS and healthy neutrophils (pSS=18, HC=17). (P-Value > 0.05 indicated no statistically significant difference (ns), *P-Value < 0.05, **P-Value < 0.01, ***P-Value <0.001). Figure S3. The ROS production of LDGs. Figure S4. Comparison the stimulation results between pSS patients and HCs. (A) JC-1 monomer%; (B) MFI of ROS; (C) MPO levels. (*P-Value < 0.05, **P-Value < 0.01, ***P-Value <0.001)
Genes (11): DHX58, IFI27, IFIT1, IRF7, ISG15, OAS2, OAS3, OASL, RIGI, STAT2, USP18

Column: 13075_2022_2860_MOESM1_ESM.docx-1-Up-regulated_mRNAs
Genes (9): ADAMTS14, CHSY3, HPSE2, MS4A4A, PLA2G7, PTPRU, RP1L1, TCERG1L, VIT

Column: 13075_2022_2860_MOESM1_ESM.docx-1-Down-regulated_mRNAs; 13075_2022_2860_MOESM1_ESM.docx-1-Down-regulated_mRNAs_1
Genes (6): ACSM4, CADM2, CDH6, MALRD1, PABIR1, RPL36A-HNRNPH2

Column: 13075_2022_2860_MOESM1_ESM.docx-2-I-IFN_related_mRNAs
Genes (22): BST2, IFI27, IFI35, IFI6, IFIT1, IFIT2, IFIT3, IFIT5, IFITM3, IRF7, ISG15, MX1, OAS2, OAS3, OASL, RSAD2, SOCS1, STAT2, TRIM6, USP18, XAF1, ZBP1
